Paper: PMC12427712
Source: Rummagene, which extracts columns of genes from supplementary tables. Genes are given as human symbols even where the study used another organism, and not in the table's order.

Column: cells-14-01395.nxml-Table_2-Antibody
Genes (5): CD34 KIT PCNA THY1 WT1
